Paper: PMC3334672
Gene lists read by software from the paper's tables and supplementary files (Rummagene). Names were converted to human gene symbols, whatever the organism studied; row order is not kept.

Column: ijbsv08p0580.pdf-4-ENSSSCG00000018002
Genes (11): DNAH2, EIF5A, KIAA0753, MYH3, MYH4, NDEL1, PIRT, SHISA6, TMEM220, UBE2G1, USP43

Column: ijbsv08p0580.nxml--Nearest_gene
Caption: with marbling, 32 were located within an 8.32 Mb segment (between 46.90 Mb and **5**)  Genome-wide significant SNPs associated with marblingENSSSCG00000017860UBE2G1KIAA0753EIF5ADNAH2NDEL1USP43ENSSSCG00000018002MYH4ENSSSCG00000018004MYH3TMEM220PIRTENSSSCG00000018013ENSSSCG00000018016ENSSSCG00000018022ENSSSCG00000018023ENSSSCG00000018025
Genes (10): DNAH2, EIF5A, KIAA0753, MYH3, MYH4, NDEL1, PIRT, TMEM220, UBE2G1, USP43
